Gene lists read by software from the paper's tables and supplementary files (Rummagene). Names were converted to human gene symbols, whatever the organism studied; row order is not kept.

Genes (16): ZNF791 E2F7 CREB3L4 FOSB ZNF703 ELF5 STAT4 PTTG1 HOXB7 BASP1 PRRX1 RXRG AURKB MEOX1 TRIM16 GPT
Column: 41598_2024_Article_63619.nxml-Table_7-Gene_symbol

Genes (377): ASTN2 CPA3 KRT7 NEFH P2RX7 RNF217 CMKLR2 RYR2 HOGA1 SPEF2 GLYCTK IGFBP2 DLG2 CYP11A1 PLXNA4 GLTPD2 RNASEH2A MNMIP1 GPC3 CCDC68 ZNF791 HOXB7 RGS4 TNFRSF6B RAB27B SLC27A2 ZFHX2 TCHH CBLN3 STXBP6 CLDN4 CTSL NAALADL2 BTD PSAT1 CCDC171 PPM1K TPH1 SNCG SQLE HOPX ABHD18 PTGR1 RIPPLY1 BCO2 KRT19 GABBR2 SLAMF7 ADM2 SAMD12 AOC1 PGLYRP2 SLC16A13 KLHDC7A CASZ1 FETUB CAMTA1 ABCG8 SHLD3 SYT4 APCS KCNT1 REEP1 ADAP1 RAB7B SLC16A11 DENND2A TRIM44 TARS3 VNN1 CLDN15 UPP2 FBP1 TMEM53 NRG4 CCL22 KLF4 NALF2 SYT7 SERPINI1 SCN9A GPX8 ARHGEF26 RGS1 ISG15 CPM TAFA5 AMT CKS2 HDC CENPN TUBAL3 RALGPS2 ADAMTS5 INMT SLC30A3 CDK18 PLCH1 CREM ARHGEF37 GPX3 CAMK2B PEBP4 PCYOX1 ACMSD SLC16A5 MYOM2 PTTG1 CDCA4 PAPPA IDH1 ALDH1L2 HJV AIFM2 DDO CACNA1H KPNA5 SLC7A2 LOXL4 ECEL1 CRABP2 SLC2A9 DNAH2 RBM24 METTL27 ETNPPL PSD3 BCL2A1 PDE6C FZD7 TTC39B SH2D3A PACRGL PBLD CENPU HAL IRF6 ZDHHC19 FRRS1 ARHGAP22 RAB15 BTNL9 CMYA5 PTGDS NHS SIX4 CD300E ALOX5AP CCN1 SLC35E2B GCK TCEAL9 CDKN1A CHAD ZNF311 DUSP8 CDKN2A MED12L CYB561 KCNH3 ZC2HC1C KCTD12 CCN3 MCHR1 IL34 SLC4A4 HENMT1 B4GALNT1 LPAR5 PANK1 AMDHD1 LEPR LRRC66 OTOG PI16 TPPP3 MBOAT2 CX3CL1 NYAP1 TNFRSF25 DDX25 KNL1 RHOJ ADPRH MIMS2 MN1 AGER KCNH2 SYCE1 DPF3 WNT5A ANGPTL8 ECT2L FUT1 SULT1E1 GLS2 ZNF385B SLC25A45 RTN2 SELENBP1 SLC7A9 PKLR C1QTNF9 PRUNE2 GPT2 LRRC71 ABCA4 CES4A DQX1 EXTL1 SH2D1A FAM13A KEL UGT2A1 VSNL1 TCAF2 OSCP1 TUBB3 NRCAM ZNF774 CELSR1 GIPC2 ART4 CDH17 TMEM132B FRMD1 MYLK4 ITPR1 PPM1L RGS7 ACADSB TENM4 GDF15 ACP3 ROS1 STX19 PRRT1 MCOLN3 MIOX PFN2 MCOLN2 WDR35 PHYHIPL DIPK1C SEMA3G ERBB3 PDK4 SYN3 STMN2 S100A13 CDKL5 SARM1 ASPHD2 CLCN2 CIDEC RAB21 GSTT1 VWA7 NFATC4 SFTPA1 FABP1 LCN2 SLC13A2 ATP6V1C2 GAL3ST1 TENT5C SLC22A16 LRRC75A ASB4 SLC23A3 ARL10 KCNK12 YPEL4 CCN2 CNTN3 HGF REEP6 MND1 TMEM265 EEF1A2 MDFI EHHADH CCR1 CHI3L2 NPY1R CIB2 CARNS1 ISM1 MFSD2A TMEM253 RGSL1 ITPKA ZNF703 SNPH RBP5 HLCS FCGR2A CYP4B1 INHBE PRSS2 AOC2 ARG2 NME4 GJC1 ALPK2 ENC1 RNF186 CRIP3 E2F7 ZNF449 SCUBE1 ADCY2 EML6 NUDT13 CCL26 INHBB ITIH4 SCRN2 MYO7B NNAT CPXM2 SOAT2 KCNMA1 SPOCK1 PTK6 ACE2 LGALS3 KIAA0825 GLI1 RCAN1 SLC13A5 GFRA2 EPDR1 CD80 FAM180B COL8A1 GPR39 ZNF711 DKK1 KLF5 GPNMB MEOX1 CCDC157 ERMP1 FKBP10 CFAP100 HSPA6 PCK1 RGS16 CRIP1 IGDCC4 CA14 GLT1D1 FBXL7 PRLR SOCS2 CA3 PLS1 SLC39A4 LRFN1 ATP4A UGT2B10 AMN RASL12 LTF PRODH2 AQP11 CSTB SCGB1A1 MCC CTSO ATRN KCNJ12 DMXL2 GAS2 FOSB A2M
Column: 41598_2024_63619_MOESM1_ESM.xlsx-Supplementary_File_S4-Unnamed_1

Genes (387): SORCS2 RBM14 ADAMTS8 MT1A FAM222A GPM6B ASAP1 IRX5 SCN4B KIF12 DSG4 TMEM231 IGSF10 GATA4 CES4A CACNB2 RETREG1 LEP CFHR5 MIA NR4A3 SFRP5 CBR3 SACK1D S100A2 IL33R DKK1 TMEM82 SLC16A6 HAP1 VIPR2 SLC7A2 BTG2 ALDH1L1 CRISPLD2 GPD1 PLB1 GDAP1 GGT6 F5 NIM1K KCNJ3 AQP4 HSPA6 FANCI MYH4 H2AC6 IL1A ABTB3 CLIC3 EEF1A1 CCNB2 EGLN3 GSTA1 IL4I1 MKRN2OS SNAI3 SGO1 CFAP70 CTH MST1R IFI27 DRC12 BTC MPZL2 FOXO6 COLQ CKMT1A TMIGD3 HLF RDM1 HTATSF1 LOXHD1 SPC24 S100A12 KY FOSB LBP PLEKHA4 ABCC6 ECT2L FDXACB1 OR51D1 BDH1 SLC41A3 SYNJ2 ABHD1 RYR3 CXCL3 C4A CEP55 ARHGAP36 UBE2C SNCG FOS COL11A2 SPP1 CA3 TXNIP CYP26B1 NAALAD2 CCL3 SCIMP AGT ADAMTSL4 KIF4A SYN3 CCN1 MED25 CX3CR1 PRG4 CD83 CAMKK1 TMEM132E ZNF750 ATP2B2 RCAN1 HEPACAM MN1 CIART CREB3L4 CRACD ARHGEF39 VSTM1 RGS2 MLXIPL TP53INP2 VSTM2L ADAMTS16 LTF SDR16C5 MICAL1 FANCD2 RRM2 EGR1 CHRNE PLS1 KLF10 LMO1 IFIT3 DDIT4L KLF4 ABCC5 MYBPC1 BASP1 CRHR2 COMP FOXO1 FGG SOX11 PRKCG HK3 UVRAG NTRK3 UNC5C KCNA2 BUB1B ACTC1 TLR7 DLK2 SLC37A2 NTMT2 TMEM120B PRSS2 KCNAB1 SPOCK2 NDC80 CFB CHI3L1 RBM3 PPDPFL COL26A1 SLC37A4 BNC1 IL20RB CD24 GRIA3 ABCB11 ME3 DNAH11 CD68 ANXA9 OXT GRAMD2A CDK18 FBN2 SIK1 EVPL PALM3 AURKB PAPPA SACK1H ST8SIA2 RSPO1 ADGRG5 LPL APOA2 DOK2 PTGES LGR6 PRKAG3 MARCHF1 SLC11A1 CLDN3 TCHH CP IRX3 MND1 CRHR1 SLC45A2 GNA14 CSTB GLB1L2 SCN2A DRC10 OMG SALL4 PLA2G4E RASSF10 KLF5 CXCL14 CDK1 NDRG4 TMEM151A KRT7 CCHCR1 IQGAP3 RTN4RL1 PRUNE2 PTTG1 GAL CA14 SMS KRT80 NR4A2 GPR156 IRAK2 MYLK2 ITIH4 ASGR1 RPL3 FCGR1A STEAP4 KCNN4 MAPK15 GPAT3 CKB SELENBP1 TCF19 SLC7A8 COQ10B TRIM59 VNN1 RNF152 GPNMB YIPF7 ABRA ZBED8L TF OLR1 ABCA13 PFKFB3 RASL10B ASB12 CGN LPAR2 KIF6 ZBTB21 CLEC6A PER1 RBM11 CDH1 CNTFR RAD51AP1 NSG2 OLFM2 SMPX RIMS1 ACTA2 SSC4D IGSF6 FRAS1 HS3ST6 PARD6B MAP3K7CL NR4A1 ZNF75D IGSF5 FCN1 MYBPH FAT2 LYPD3 PKLR USP2 LRRN1 APOLD1 EGR3 TMEM61 GAREM2 RAB15 ARHGEF5 PROSER2 CHRND CLEC5A MYBPC2 SYT17 SORT1 FBP1 VWA2 C1RL LRG1 PRSS8 CLSTN3 MSTN CDCA8 ECHDC3 PAK6 NPR3 CFAP100 SLCO4A1 MT-ATP8 CTNNA3 ARG2 RASEF USP43 ZNF385B CREM MICAL2 SYT1 SLC14A1 SLC35F1 ACRBP ACSM5 PCK1 FAM43B LCN2 AK4 PAMR1 MSS51 LRRC8E DEPP1 TMC7 PKHD1 KCNIP3 SV2B PTGS2 SH3RF2 CDC20 ODC1 PIMREG ASPA ANKRD37 BANK1 TSTD3P MAPK13 PADI2 SLC16A7 DNAI7 ATF3 TNFRSF25 ACTG2 FABP7 PPARGC1B ACOT11 IL1RN MKI67 THEM6 GPR19 PHGDH SLC6A2 DLGAP5 TOP2A GPR160 TREM2 MYRF HES1 KRABD3 SERPINE1 SMAD7 SLC26A2 DNAJB1 TSPAN32 MYH7B ARRDC4 LIPG IL1RAP BLNK
Column: 41598_2024_63619_MOESM1_ESM.xlsx-Supplementary_File_S5-Unnamed_1

Genes (395): LYZ DUSP2 CD36 CD200R1L CD180 MCOLN3 TNFSF14 FREM1 SASH3 RNASET2 DHRS9 CD84 CCL5 GRAP2 CDCA5 CYP2B6 KLHL6 ARHGAP25 TASL KIF22 RGS7 MPEG1 CXCL16 MMP9 ARHGAP15 CAPG CD1E ATF3 CIDEC FBXO44 RAC2 CLEC6A RIMBP2 ASPG MARCKSL1 HCRTR1 FKTN EML6 SRGN AMHR2 SLC5A8 NPL SCARB1 TXLNB GPR18 IL7R HCLS1 IL1A TRIM16 CYRIA TMEM61 CCL22 ARL4D SEMA3B MST1 COL6A5 LRRC55 SLAMF1 ITGAM ACKR5 HK3 EVI2A BCL2A1 C5AR1 UBD LDHD SACK1A SLAMF7 ENPP1 TLR7 BCAR3 KIAA1755 NRROS NCF1 PTPRC MOXD1 SELPLG MYCL AZGP1 ASPHD2 FES RASGEF1A SLC11A1 DRC10 CSF2RA TNFSF8 MSR1 TYROBP SYPL2 JCHAIN SIRPB1 EVI2B IPCEF1 CLEC7A SFRP4 TTR CD24 RASSF4 GLDC DOCK2 SLC17A9 NCF4 STAP1 MS4A7 SERHL2 TIPE2 CD163 AQP7 SFRP2 HK2 VEGFD BANK1 IKZF3 CLEC4E DEPDC1 LHB ADORA1 BASP1 IKZF1 PTX3 CAMK2B DSG1 PLEK EOMES DUOXA1 CLCN2 EGR2 SAMSN1 HGFAC LCP2 ITGAL RARRES1 TM7SF2 MDK RGS1 LY86 LYPD2 CLEC9A SCD VSTM1 LAPTM5 CD300A GLYAT CARD9 GABRP ASGR1 ARL11 STAT4 FCN1 MXRA5 DMKN IGSF6 SERPINB4 IL18BP CRISP3 GALNT6 SCIN TNFRSF11A BAIAP3 KLHL40 FGR C1QL1 ADH6 SPP1 MYO1F GIMAP5 ARHGEF39 ALOX15B PVRIG NAALAD2 FBXO2 KRT5 CTSS SLC13A5 DRAM1 PLIN1 CD96 CYBB PALM3 C1QTNF6 HNMT IL10RA AKAP5 GRB14 PI3 SLAMF6 GAPT CLEC4F RNASE10 MS4A1 TSPAN32 NCKAP1L SELL TMEM200C SLC37A2 DAO SLA TNFSF13 LPL TLR8 LIPA GZMH DOK2 TRARG1 C3 RNASE6 ACSM1 SNX20 CCL24 HCK LHFPL2 MZB1 CLEC4A SERTM1 FLT3 FADS2 PTAFR TRIM55 MMP12 CD79A CD53 FCER1G RGR CD27 ACSL6 BTK NAAA SCN4B WDFY4 TMEM232 GLIPR1 HTR7 FOXP3 APOE FERMT3 GIMAP4 CCR1 MARCHF1 VNN2 BLK CD48 S100G AADACL3 C8G CYTH4 SLC6A6 RXRG PRKAG3 SCIMP CCL21 MS4A8 FIGNL2 VAV1 CCL3 F5 HGF RAB20 FXYD5 CLEC5A ELF5 CIDEA CCL4 PTPN7 MAMDC4 ADAM12 KLB HACD4 IRF8 ARG1 AQP9 ACBD7 ADIRF LIPE PLCB2 CYP2C18 PPP1R3A S100A1 CD80 NLRP1 SYK PCK1 LCP1 CRHR2 CD244 CP PLA2G7 FCGR2A CD86 VIPR2 TREM2 C2 HAAO ITGAD SPI1 BIN2 LRRC25 EPHX2 ZMYND15 SAMHD1 PREX1 THRSP MLKL SH2D2A IL2RA XAF1 CCL2 PRRX1 SEMA7A CYTIP PRSS2 SHTN1 BMP3 LY9 CPXM1 CYP27A1 GIMAP7 ASB4 DENND1C MOGAT1 CCL19 TMEM26 CFI ETNPPL NCF2 CA2 CTSH CD300E CRABP2 SH2D1A FCMR MAOB CPM P2RX7 KRT6B PILRA COTL1 FAM78A MMP19 LRRC8B COL1A1 SCN3A NECAB3 CTSW ITGB2 PAX8 TMEM156 FYB1 DPYSL4 OPLAH SH3KBP1 TLL2 MARCO ADIPOQ CD4 PHLDA2 TIGIT CTHRC1 BRME1 GMFG LIMK1 C2CD2 OLR1 IQGAP3 FBXO16 GPRIN2 FGD3 LRRC66 TFEC CPZ MERTK IL21R NFAM1 SNX10 PLAUR SPN GPSM3 KRT36 WAS NAV3 TMEM150B RUNX1 TRPV2 PTPN22 NLRC4 CORO1A FOLR2 HSD17B6 CTSK PSTPIP1 IL2RG CD68 HHIP PRSS35 FCER2 APBB1IP
Column: 41598_2024_63619_MOESM1_ESM.xlsx-Supplementary_File_S6-Unnamed_1

Genes (176): RNF10 ZMYM5 HNF1A NFIB PIAS3 PINK1 CNOT2 BLZF1 BTG2 PIK3R2 TCF7L1 ACTR5 TLE1 GTF2H4 TNIP1 ATF1 TOPORS ERBB2 URI1 TAB1 MAFK ZNF566 PLSCR2 SGK1 ELL2 THAP6 SIRT3 ERCC2 SREBF2 DTX1 TP53 TWIST2 HNF1B RXRA KLF13 ZNF526 RRN3 OSR1 TSC22D1 EGLN1 NELFB MXI1 ZNF775 GTF2E1 MED16 SREBF1 MEIS3 TAX1BP1 PSEN1 ZNF202 ZNF362 ATOH8 NUP62 PIM1 CREBL2 NR1H4 CITED4 ASCL1 THAP11 ASCC3 MYBL2 MYCL NFATC4 TLE2 CNOT8 TAF1D CEBPB ZNF143 RBM14 HR OSR2 FOXO4 ZHX3 CC2D1A NUCLEOLIN TSC22D4 CCNA2 ZNF280B PABPC1 EHMT2 RELB ZNF32 DNAJC1 HTATIP2 ZNF565 EWSR1 MSX1 THAP3 BAZ1A MYRF NAA15 RBPMS2 HDAC3 TCF7 RORC ELF5 STK3 MED19 ZFP36 THOC5 MAX EAPP ZNF696 NFX1 ZBTB24 RBBP8 THAP1 ZNF384 ZNF382 ZNF410 ELF2 MED9 DEAF1 IRF2 PAK6 CNOT7 TRIM37 HEATR1 STRN3 TADA2A BCL3 RNF4 ZFP1 ZNF385B ATF3 SP5 CEBPZ STAT3 MSL3 PML CCNE1 HEYL ZNF554 MLLT1 CXXC1 MEOX1 NCK1 TCFL5 CCAR1 PURA TBPL1 CCAR2 BRIP1 CITED2 SOX17 STAT5A TIMELESS RNF20 SSU72 TRIM34 CUX1 CREB3L3 EOMES SIRT2 MED24 PRDM5 SUPT7L ARID3A EBF1 TP63 ARID5B SIRT5 MYC LRRFIP2 RECQL5 BTK TAF6 PBX3 GPBP1 YWHAB ZNF628 NFYB ZNF511 EID2 ZNF514 ERF
Column: 41598_2024_63619_MOESM1_ESM.xlsx-Supplementary_File_S7-Unnamed_1

Genes (184): ALPK3 ZBTB4 ARID5A MXD3 ATF1 NR4A2 THRAP3 ZMIZ1 ZNF32 SOX11 ABT1 RFX1 PTTG1 LHX6 SACK1G GTF2H5 PID1 CSDC2 KLF11 GTF2H1 PITX1 TULP3 RAN ANXA4 ZNF182 DNAJC2 WWC1 ID2 SOX18 FOSL1 BAZ1A SMARCC1 EYA1 SNAPC4 BTK ZNF526 RBM14 TGS1 ZNF274 BHLHE41 ZNF329 EGR1 CCNE1 EGLN1 ZIC4 CBFB HMGB1 HSF2 ZSCAN26 TEAD4 BAZ1B IRF2 BCL6B ZNF319 L3MBTL3 SCMH1 TXNIP E2F1 MRTFA ATAD2 TCF3 ZNF200 SATB1 SMAD2 WDTC1 RHOA YAF2 NUCLEOLIN MIER2 PADI2 BNC1 DPF3 HDAC8 FOSB MCRS1 PSPC1 SFMBT1 KANK1 ZNF774 ZFP36L1 PLEK ZNF784 MED22 ZNF580 ZNF143 RBPMS2 ESRRG PPARA SETBP1 CAPN15 ZNF7 ZBTB16 HNRNPU ASCC1 CHTOP HOXA5 NCOR2 MED6 FOXQ1 CREM RFX2 SP2 SFPQ HEXIM1 REPIN1 ZFP37 DDX5 NR4A1 DAPK3 MEAF6 ZNF777 BRCA1 ZNF140 ZNF394 SUPT20H HNRNPD HHEX JUNB KLF10 TEAD3 DDIT3 KLF15 ZNF367 ZNF335 EGR3 MLXIPL LOXL2 PPRC1 MEOX2 UTP4 BRMS1 ASXL1 ZNF787 SMARCD2 UBP1 DOT1L ZNF239 BRF1 ZNF212 HMOX1 TAF9 ESRRA HDAC2 PRRX1 UBTF MAFB HABP4 ZNF672 SALL4 TFE3 EGLN2 ACTL6A TTF2 SAV1 PLRG1 NOC2L ZNF599 WDR77 SOX15 PA2G4 HOXC6 GNL3 ZNF318 ZBTB43 NR1D1 RUVBL2 BIRC5 SLTM CIZ1 SMARCA4 ZNF750 ZNF532 TRIM24 HDAC5 SREBF2 BMAL1 ZNF135 EGR2 ARGLU1 ID4 SRA1 DYRK1B PCGF2 BLZF1
Column: 41598_2024_63619_MOESM1_ESM.xlsx-Supplementary_File_S8-Unnamed_1

Genes (213): ZFP36L2 FOXM1 HHEX SUPT6H POU2F2 TRAF6 PRDX5 PAX9 NFKBIA IKZF1 TNNI2 ZNF395 CXXC5 KDM5C CSDC2 FOXQ1 PADI2 KCTD1 PARP9 HIVEP3 BLM HDAC10 PICALM POU2F3 HOXC6 EPAS1 ZNF554 HCLS1 ADRB2 AKNA ZBTB48 HNF4A EGR3 SLC2A4RG SSRP1 ETV4 TSC22D2 ZNF621 CXXC1 SOX15 PIDD1 TBX2 LPXN NCK1 AIP JUP KLF4 CBX4 CC2D1A FOXE1 MEIS1 WWC1 ARRB2 HEY2 HINFP IRF7 ARRB1 RPRD1A GTF2IRD1 NR6A1 IRX5 SAP30 ATF3 ERCC2 BATF3 SLC26A3 SIRT6 ERBB2 RARA NR1H3 ZNF692 ZBTB7B HMGB3 BRMS1 BATF2 MED24 NMI FGFR2 NAB2 ESRRA DAPK3 AJUBA STAT1 ZMIZ2 TEAD2 ZNF76 NLRP3 HOXC5 ZNF750 MEF2A OVOL2 EGR2 TRIM8 ARID5A CIDEA ELF3 RARG PAXIP1 ARHGEF5 MLXIPL SACK1G MITF PCBD2 PAX8 HES1 BTK PDCD4 HDAC1 ZBTB2 SDR16C5 ZEB2 ANP32E MBD4 SOX13 PITX1 TRIM34 SYK DNAJA3 TFDP1 FLI1 ZNF23 WNT3A BCL11A MSC BASP1 HCK TFEB CTNND1 EZH2 TBX6 ARHGAP35 CHD1L LYL1 NR5A2 PHTF1 PIK3R2 PRDM15 IRF6 SFRP4 RNF4 OVOL1 TNIP1 TBL1X TRIM25 HMOX1 MEF2C ASCC2 ASCL2 ZNFX1 PRRX1 IRF8 HDAC6 DEAF1 PLEK HR MTA3 NFKB1 ZNF511 HLX HOMEZ PLK3 EYA3 CECR2 NELFCD FRK TGFB1 MEOX1 RIPK3 LITAF E2F3 PEX14 ZNF655 RLF PYCARD MTA1 CHD4 BHLHA15 NFATC1 FHL3 TRIM27 BNC1 ZBTB7C TRIM29 FOXP3 IRF4 DGKQ GRHL1 NKX2-3 IRX3 HES2 MLLT1 MDFIC MIER2 SP5 TLE2 HDGF SPI1 ZNF263 LPIN3 ZSCAN25 DTX1 VDR RHOA KCNIP3 TFAP2A ZNF296 KDM1A ZNF311 ZFP1 GRHL3 WWP2 TCF19 TFEC
Column: 41598_2024_63619_MOESM1_ESM.xlsx-Supplementary_File_S9-Unnamed_1

Genes (1517): GPSM3 KRT36 CLEC7A SATB1 HNMT FOXP3 ZNF140 UBD PANK1 ZNF692 HK3 AMHR2 FANCI PTPRC CRACD CTNNA3 ZNF511 LPIN3 ALDH1L1 FOXE1 EGLN1 MAPK13 CA3 MIMS2 CFAP100 ARG1 ATRN IL10RA ITIH4 RASGEF1A SOX15 TLR7 ZNF135 IL33R ZNF750 RBP5 CSF2RA MFSD2A ZNF703 PTGR1 HEPACAM ID4 SIRT3 SH2D3A IRF7 KLF15 TMEM26 SOCS2 CPZ WAS RARRES1 TSC22D4 HINFP TMEM61 SNX10 JUNB ID2 CCL2 MAP3K7CL ZEB2 IDH1 PURA ZNF580 UBP1 MMP19 LYPD2 PSEN1 LBP BRIP1 HTATIP2 FAM13A TPPP3 GPR156 LRFN1 RNF10 IL2RG GLT1D1 CXCL16 PRSS35 MED25 NRROS ABCB11 SUPT7L HENMT1 KLB KCNJ3 ABRA KIF12 GTF2H1 SLC11A1 ASCL2 ACOT11 LRRC8E KEL SPOCK2 CCL5 NPR3 TTF2 SPOCK1 PLIN1 TNFSF14 MARCKSL1 CAMTA1 ZBTB4 VSNL1 NEFH EWSR1 HGF KRABD3 ASTN2 CDH1 LYL1 TNFSF8 SLTM RLF SERPINB4 CLEC5A NECAB3 CHAD NELFCD RNF217 BAZ1A RYR3 LYZ BLM MAOB SYT17 FBXO44 TEAD3 ARL11 MST1R TXLNB GAREM2 CIDEC FREM1 MMP9 PRG4 CTNND1 BTC C8G PKHD1 E2F7 BCO2 SLC26A2 FOLR2 NRG4 PPARGC1B PGLYRP2 CENPN CD36 LEP WDFY4 MITF MS4A1 MMP12 ATP2B2 SLAMF7 PHLDA2 NFX1 REEP6 SIRT2 ADRB2 SYCE1 CITED2 SP5 PCBD2 AGER SPC24 NR1H4 ITGB2 CTSO ZNF212 IRF8 DSG1 CYP26B1 TXNIP SLC37A4 FLI1 RPRD1A FOXQ1 MICAL2 AQP9 MEOX1 RTN4RL1 SLC26A3 DDIT4L FKBP10 ZNF696 ENPP1 LEPR TMEM151A SUPT20H SERPINE1 SYNJ2 FGR CTSK BTK CD163 ZNF599 GTF2H4 ANXA9 KCNA2 MND1 EVI2A CD84 CYP2B6 NLRP3 LRRFIP2 BNC1 LRRN1 CCNB2 NLRC4 DRC12 ADAM12 LOXHD1 ART4 CXCL3 SLC39A4 AKNA OTOG TP53 COQ10B HDC SLC13A2 MYC DUOXA1 LGALS3 SH3KBP1 LHB MYLK2 IL20RB BCAR3 ZBTB48 FKTN KLF4 IFIT3 SOX11 ZNF514 TARS3 B4GALNT1 NHS RASEF GPR39 KCNIP3 XAF1 AQP4 MS4A8 AOC2 ZNF787 CDCA8 ZNF76 SLC35F1 BCL3 SLC6A2 HSD17B6 SCARB1 C2CD2 IL21R FAT2 UGT2B10 NFYB NDC80 ANP32E PRRT1 FOXM1 ECT2L SACK1G NNAT RRM2 AIP GRHL3 CACNA1H CHRNE LIPE IL34 ELF5 UTP4 EML6 CYP27A1 SIRPB1 ZNF367 TMIGD3 CCNA2 KIF4A CBR3 MPEG1 TFE3 SMAD2 ABCC6 HSPA6 CARD9 NAA15 CEBPZ RXRA PLA2G4E CNTN3 GPAT3 HNF1A CAMK2B PEX14 CDKN1A DTX1 SH2D1A FLT3 SCN4B MLXIPL CD79A LMO1 MED16 CLCN2 SLC6A6 TMEM132E HMGB1 ASXL1 CFI MSL3 ACADSB NLRP1 ZNF532 CELSR1 DNAI7 DPF3 ACSM5 NPL REPIN1 TFEB HAP1 GAL3ST1 WWC1 PRUNE2 PPP1R3A NRCAM ZBTB7B STXBP6 CGN UBTF SOX18 KCTD12 LPAR5 CXCL14 S100A1 ELL2 TP53INP2 CREB3L4 MAMDC4 CTSS SAV1 ZIC4 ZNF655 MARCO SLC16A7 PLK3 OXT RBM11 P2RX7 TLL2 CES4A IL1A ISG15 NFAM1 GFRA2 MED12L MTA1 ADPRH SLC22A16 CKB SELENBP1 SCRN2 FRMD1 CDCA5 ASCL1 GLTPD2 PI3 A2M SLC27A2 SCMH1 WNT3A USP2 KY PADI2 IGDCC4 THAP3 JCHAIN LIPG RTN2 SLC30A3 NR6A1 TMEM132B HAL IL1RN HDAC6 EZH2 CECR2 TENM4 SYT4 PDCD4 HOXB7 ABCC5 DLGAP5 RNASE10 PKLR ZNF775 VSTM2L OLR1 URI1 NR4A1 VNN2 RGS7 TGS1 CRIP1 TMEM232 BCL6B TM7SF2 MDFIC SULT1E1 TMEM156 NCF4 PTPN22 E2F1 PIK3R2 SCGB1A1 SFRP2 COL8A1 ASB4 ATP4A UVRAG FCGR2A SCIN CARNS1 HABP4 APOLD1 PLSCR2 FZD7 KLF5 SAMSN1 RXRG PHYHIPL C2 CHD4 GNL3 ARHGAP22 TCFL5 MYRF GTF2E1 ARHGEF5 INHBE EYA1 AIFM2 AJUBA TRIM59 SQLE IRF2 LIPA REEP1 PRSS8 GLDC SLAMF1 CLEC4F BMAL1 ZNF774 FBP1 ZNF410 CLEC6A VNN1 NKX2-3 LGR6 NR4A3 IRX3 GPBP1 HEXIM1 MAPK15 CD4 ACE2 C1QL1 ADCY2 LRRC8B TBX6 MCRS1 NYAP1 MXI1 KDM5C MCOLN3 TMEM82 S100A12 DOT1L WDR35 BIN2 RNASE6 IGSF10 TRIM27 CCR1 L3MBTL3 KCNK12 FES GLIPR1 BANK1 MED22 APCS ARHGEF39 CHI3L1 SLC16A13 CRABP2 BRME1 MKRN2OS CPXM2 STAT3 CCAR1 RBM14 IFI27 BDH1 RCAN1 AZGP1 KCNJ12 HHEX CCL21 AK4 FOXO4 ALDH1L2 TTR CXXC5 HEYL HCLS1 RNF4 BRF1 EVI2B KDM1A PIDD1 MN1 RUNX1 SLC2A4RG THAP11 RRN3 FRK CITED4 FIGNL2 ARRB1 RALGPS2 RAD51AP1 PBLD HS3ST6 CEBPB CYTIP PFN2 TYROBP ZNF621 RBBP8 ARG2 TMEM150B LOXL2 GPR19 CLIC3 CRISP3 SPN ELF2 KLF11 APOE ACRBP YAF2 EVPL MYBPC1 TMEM120B SGO1 ZHX3 ME3 MPZL2 KLF10 SFMBT1 ZBED8L SELPLG RGR KLHL40 ASPA GSTA1 RIMS1 RGS4 DEAF1 GAS2 LHX6 AADACL3 CLEC9A BRCA1 CCNE1 GDAP1 SLC14A1 DQX1 RNF152 KCNT1 FRRS1 TGFB1 CCDC157 CACNB2 SIRT6 ENC1 KIF22 CCL24 CDK18 LRRC75A SCD KANK1 HMGB3 MS4A7 ECHDC3 ADIRF SLC45A2 PTTG1 ASGR1 SLC41A3 KRT19 PDE6C ZNF23 DDX25 TMEM231 APBB1IP FCGR1A ACBD7 CLEC4E TRIM55 TBL1X LOXL4 CNOT7 ASCC1 MYLK4 SSRP1 WNT5A ANGPTL8 CLDN4 ERCC2 FCER2 RBPMS2 SP2 TMEM200C SLC7A8 CD24 MAFB SAMD12 RASSF10 ACKR5 ZNF182 ASPG RAB27B PLB1 SIK1 MDFI PLS1 CD86 ANKRD37 SFTPA1 SDR16C5 MBD4 HGFAC LRRC25 PTGDS ZSCAN26 UPP2 LY86 RGS16 ZBTB16 SASH3 ACSM1 HDAC3 ZNF382 BATF3 KCNN4 STK3 MED9 PRDX5 TAF9 VDR AMT TCF3 FOSB TTC39B ATF1 HNF1B SEMA3G BASP1 SFRP4 RASL10B ZNF202 ARID5B IL4I1 LDHD ACTG2 CFB IL2RA LY9 ZMIZ1 DMKN RAN CD244 RDM1 SFPQ PLCH1 HOXC5 FABP1 RAB20 TCHH AOC1 PLEK STAT5A ARHGAP15 GPR18 CREB3L3 CD68 HOPX E2F3 DKK1 ERBB3 C3 TMC7 CPM HNRNPD ZNF784 ODC1 PARP9 PARD6B TEAD2 EBF1 DEPP1 DNAJC2 SOAT2 CUX1 PAK6 COMP IGSF6 NR4A2 CREM GLS2 ZNF565 BAZ1B CCL4 SORCS2 CCDC68 TLE1 LRRC66 SERTM1 ELF3 WDR77 PIAS3 RUVBL2 GZMH DUSP8 SAP30 ARRDC4 MIA AQP11 NCK1 OMG THRSP CNOT8 ARHGAP35 CC2D1A CA2 PSD3 TUBAL3 ADGRG5 TAX1BP1 ESRRG HJV EOMES WDTC1 ZMIZ2 CDH17 SMARCD2 ATF3 PPARA GTF2H5 LAPTM5 PRKCG ARHGEF37 FOS IGFBP2 EEF1A1 TAB1 RELB PDK4 STAT1 PHGDH HOGA1 TIMELESS TRIM24 RNF20 TASL RAB7B NFATC1 TSC22D2 MYO1F KLHL6 MSTN KRT5 CP C4A FGD3 CCL22 MST1 CDK1 TMEM253 CFAP70 SMAD7 CTSH DPYSL4 SHLD3 SOX13 NR5A2 POU2F2 IL1RAP KIF6 NAV3 ZNF329 PPM1K CAPN15 NR1H3 FBN2 SLAMF6 ANXA4 SREBF1 GRAMD2A KCNAB1 CMKLR2 CCL26 SLC16A11 CDKN2A OLFM2 NELFB STAP1 PITX1 CD83 GGT6 NSG2 DHRS9 RHOJ PRKAG3 KCTD1 CCL19 TFEC ZNF311 PAMR1 ITGAL CX3CL1 GMFG DYRK1B ZBTB21 ARHGAP36 ALPK3 GLI1 ACMSD DIPK1C PLXNA4 CRHR2 LCP2 CCN1 MAX TPH1 MED6 SLC7A2 SH3RF2 CD27 ADIPOQ CYP11A1 NAALADL2 PLAUR CCAR2 MEF2A TWIST2 ZNF554 CTHRC1 CNOT2 INHBB MEOX2 LTF EGR3 AURKB RARG MED24 MT1A NOC2L TCEAL9 ZNF566 MSS51 CDCA4 SYK CD80 MAFK COL26A1 IL7R SORT1 MYBL2 CRISPLD2 PPDPFL TRAF6 SNAPC4 DLG2 MDK DNAJC1 SLA PLCB2 KLHDC7A TCF7 SMS PLRG1 CKS2 FAM180B GAPT LIMK1 GLYCTK CHD1L HDAC10 KLF13 CD180 ZBTB2 DRAM1 PRDM15 COL11A2 PRODH2 ERBB2 RAB15 AMDHD1 TSC22D1 FCER1G CNTFR OSR1 DENND2A MIOX LRG1 STAT4 CORO1A TLR8 CTSL CSTB GIMAP7 ZBTB24 CRHR1 SEMA7A TF CYRIA ZNF274 SLC35E2B ARHGAP25 FETUB MYH4 IL18BP TSTD3P GLB1L2 ZSCAN25 C5AR1 NR1D1 NTMT2 YIPF7 NUDT13 HNRNPU UGT2A1 CBX4 ZBTB43 SOX17 PID1 MCHR1 LRRC71 ZNF239 GABRP DEPDC1 APOA2 ZFP36L1 PYCARD MYOM2 MYO7B NUCLEOLIN NFKB1 PICALM FAM222A IKZF1 CA14 SERPINI1 YWHAB ZNF394 ADM2 PSTPIP1 FRAS1 ASCC2 JUP HES1 BLZF1 MEIS3 C1QTNF6 RSPO1 GJC1 ADAMTSL4 KCNMA1 TNIP1 MICAL1 ARL4D MTA3 HNF4A ZNF711 TADA2A EHMT2 ADORA1 GATA4 PACRGL ZNF280B TNNI2 SACK1A GPM6B STRN3 ATAD2 DDO ASPHD2 ATP6V1C2 PRDM5 ZNF384 SUPT6H BHLHA15 ABHD18 ZNF7 OVOL1 TRIM16 ABCA13 DMXL2 SLC16A5 FAM78A NMI CEP55 BLNK MSC ABCA4 FYB1 HSF2 SYT7 PRSS2 DOCK2 FXYD5 FAM43B TCAF2 PML SERHL2 DGKQ MIER2 CYTH4 LPXN KRT80 HAAO PABPC1 ZFP36 TBX2 ADAMTS5 OSR2 RIMBP2 EGLN3 RASSF4 LPAR2 BIRC5 SNAI3 KRT7 GRIA3 CHI3L2 ACTL6A FGG THAP6 PREX1 CYB561 LCP1 NIM1K TMEM265 SSC4D TLE2 NCF1 TRIM37 YPEL4 PFKFB3 MSR1 EHHADH ITGAD TAF1D CXXC1 C1RL MCC MXD3 SARM1 GLYAT ZMYND15 BUB1B SFRP5 HEATR1 CCN3 PBX3 UNC5C HCK CIART LHFPL2 PEBP4 BHLHE41 CASZ1 KPNA5 HOMEZ MEF2C USP43 SETBP1 GRB14 OPLAH ADH6 RASL12 TRIM44 TIGIT TFAP2A TREM2 RORC PIMREG RNF186 CRIP3 EYA3 GPT2 PLEKHA4 BTNL9 IRX5 ALOX15B FUT1 DAO ZNF526 MBOAT2 STEAP4 ZFP37 PA2G4 EGLN2 NDRG4 MLKL PALM3 ACTA2 BAIAP3 SRGN ROS1 RHOA PTAFR IGSF5 SIRT5 NUP62 MLLT1 SSU72 NCF2 TNFRSF11A MRTFA CMYA5 LRRC55 ZFHX2 AGT GPX3 IRAK2 RAC2 CD1E THEM6 SHTN1 TRIM8 ZFP36L2 ETV4 ZDHHC19 ERF FOXO1 HR ECEL1 ABHD1 BCL2A1 SMARCC1 FBXL7 CYP2C18 ARGLU1 TCF19 PIM1 MXRA5 GCK TMEM53 SRA1 CPA3 HOXA5 ABT1 CREBL2 IRF6 GRHL1 HTR7 HIVEP3 PRRX1 MED19 FCMR PCK1 TRPV2 SELL S100A2 UBE2C MEIS1 ALOX5AP PAXIP1 PTPN7 EEF1A2 HDGF WWP2 LPL CTH EAPP CCN2 ZNF32 MYCL S100G CTSW TP63 F5 GPC3 FDXACB1 CIDEA HES2 PINK1 IPCEF1 CD300E RBM24 SCUBE1 GNA14 COTL1 ABTB3 HEY2 ARID3A TENT5C GPD1 HDAC2 DNAH11 TOP2A S100A13 HHIP BRMS1 SPI1 ADAMTS16 SMPX SV2B SCN2A SNCG FADS2 EPDR1 CD96 EID2 PLA2G7 TAFA5 SACK1H ADAMTS8 DOK2 RFX1 ZNF200 VSTM1 PER1 GIPC2 HACD4 ZNF296 ERMP1 NAALAD2 CENPU GTF2IRD1 NAAA FBXO16 ZNF449 SREBF2 HCRTR1 PPM1L FGFR2 SLC23A3 VIPR2 TNFRSF6B RARA RGS1 TRARG1 ZMYM5 DNAH2 CSDC2 BATF2 THRAP3 EPHX2 KIAA1755 DUSP2 ISM1 TNFSF13 RPL3 ADAP1 GPX8 PPRC1 FHL3 SOX7 RGSL1 CIZ1 CX3CR1 NME4 ZNF319 GRAP2 ZNF362 BTG2 ATOH8 ZNF318 HK2 CCDC171 ACTR5 ZBTB7C ZNF395 BCL11A LITAF RIPK3 FOSL1 EGR2 CHRND ACP3 BMP3 SYPL2 SGK1 RNASET2 GPNMB ACSL6 ZNF143 PAX9 PSAT1 MOGAT1 FCN1 ARRB2 NFATC4 HLF DAPK3 MYH7B RFX2 ASCC3 ESRRA MEAF6 FERMT3 CCL3 TEAD4 SLC4A4 GAL SAMHD1 HDAC5 VWA7 MOXD1 ZNF672 SYN3 VAV1 SNPH PTX3 CDC20 FOXO6 CFHR5 CCHCR1 COL1A1 C1QTNF9 SNX20 ST8SIA2 TIPE2 ASB12 BTD TRIM29 PILRA KNL1 SLC5A8 PCGF2 MNMIP1 IKZF3 RGS2 EGR1 SACK1D SEMA3B TRIM34 LYPD3 CYP4B1 OR51D1 DENND1C PI16 THAP1 ZNF75D PSPC1 MYBPH DRC10 ITPKA ACTC1 PTK6 DNAJA3 SLCO4A1 DDX5 SLC25A45 SCIMP SH2D2A TAF6 HOXC6 CD53 ETNPPL METTL27 RIPPLY1 GPR160 CHTOP ARL10 EXTL1 ZNF777 CYBB TSPAN32 ABCG8 PAX8 AQP7 PVRIG ZNF263 KIAA0825 FANCD2 TNFRSF25 GDF15 TUBB3 SPP1 NCOR2 OSCP1 GIMAP4 GSTT1 MSX1 HDAC8 CLSTN3 RNASEH2A ZFP1 RBM3 RECQL5 HLX HDAC1 ZNF335 KRT6B NPY1R STX19 CLDN15 HTATSF1 SPEF2 ZC2HC1C POU2F3 EPAS1 SCN3A CAMKK1 CBFB DSG4 TBPL1 ARID5A CD300A LCN2 MT-ATP8 CBLN3 PHTF1 COL6A5 PROSER2 MCOLN2 INMT GABBR2 SLC37A2 MYBPC2 PCYOX1 IRF4 MKI67 PRLR HLCS PTGES ZNF628 FABP7 PAPPA SMARCA4 SLC2A9 SYT1 NFKBIA IQGAP3 SALL4 SIX4 CD48 ZNF791 CD200R1L NTRK3 DNAJB1 TRIM25 TULP3 AMN ZNFX1 VWA2 H2AC6 HMOX1 RETREG1 BLK CDKL5 NALF2 CIB2 GPRIN2 SLC16A6 MARCHF1 TCF7L1 VEGFD TFDP1 COLQ MERTK TOPORS ASAP1 SCN9A ZNF385B AKAP5 ARHGEF26 SLC17A9 KCNH3 OVOL2 KCNH2 GIMAP5 NCKAP1L DLK2 ITGAM PTGS2 CAPG CPXM1 SLC13A5 ALPK2 FBXO2 CKMT1A CLEC4A DDIT3 NAB2 GALNT6 MZB1 CLDN3 ITPR1 NFIB RAB21 SLC7A9 THOC5 STMN2 RYR2
Column: 41598_2024_63619_MOESM1_ESM.xlsx-Supplementary_File_S13-Unnamed_1; 41598_2024_63619_MOESM1_ESM.xlsx-Supplementary_File_S17-Unnamed_1

Paper: PMC11176196 (part 1 of 2)
